Paper: PMC9233710
Gene lists read by software from the paper's tables and supplementary files (Rummagene). Names were converted to human gene symbols, whatever the organism studied; row order is not kept.

Column: 41420_2022_1084_MOESM2_ESM.docx-0-Table_S1_Differentially_Expressed_Genes_in_GNEC_1
Caption: GNEC gene expression profile with the gene expression profile of nontumor specimens (Supplementary Table **1**)  Supplementary Tables
Genes (400): DHX34, ZNHIT2, TMEM74B, SPINK4, DTD1, FBXW9, EMX1, SPR, ATP11A, UNC13A, GPAA1, GNAZ, COL22A1, ATP6V0B, CST1, COX6A1, STX1A, TNFRSF25, LIG1, GNG4, CENPA, OR51E1, PPP1R14B, PTTG1, MYBL2, UCP2, TMEM158, AMACR, TIMELESS, HMBS, RUNDC3A, DRAP1, WFDC2, MRPS12, ASCL1, REG1A, PRRT1B, TNFRSF4, CAMK2B, SLC7A1, TACC3, LRMDA, ADRA2C, ZXDC, HOXC10, CTHRC1, SRRM3, C2CD4A, FFAR2, NME1-NME2, IER3, AP3B2, VTN, NR0B2, SHC2, SLC38A11, G6PC3, LOC102724428, CLDN3, MESP1, EXOSC4, KIF2C, MCM2, WDR62, FOXO6, BTNL9, LIPE, MSI1, ZSWIM4, CHST12, MAP4K2, PUF60, MFSD12, TTR, TSNARE1, CIT, ADAMTSL2, RPP25, C2, SH3RF3, RRBP1, MYL6B, CHGB, SMAD9, RINL, PODXL2, RNASEH2A, SLC25A39, TONSL, MAFG, PCSK1N, ZNF580, MELTF, RELB, CADPS, SLC1A5, FBLL1, CEACAM19, BOP1, OGDHL, MMP11, SCAMP5, EID2, PAQR4, PPAN, SAC3D1, SERPINA10, CTU1, RTKN, CPLX1, PLK3, PGF, ASPHD1, UHRF1, STMN3, TMEM238, MYOC, BEX2, CRTC1, ANAPC5, SLC25A22, NCAPH, CHRNB2, ETV4, ARID3A, AACS, RFX6, CPT1C, DUSP10, DHX37, BMF, SLC39A3, CDC20, RAB15, NUP210, NPW, CACNA1D, TMEM151A, PLEKHB1, TMEM160, PIMREG, CMTM8, JPT2, TPH1, DBF4B, CBX2, TMEM63C, EXOC3L1, GALNT18, SDS, CDT1, ABCC8, SERPINE1, DLL4, LMNB2, TEAD4, SIK1, RNPEPL1, DGAT2, NBEAL2, LAGE3, KCNH2, KCNK3, INAFM1, PGC, FAM222A, DYRK2, RRP9, KLHL35, ASPSCR1, TESC, KIF18B, SDK1, TMEM145, SERPINF2, TRIB3, SERPINA1, SYP, NFASC, BICDL1, PGA5, ULBP2, CDK4, PPP1R14C, FGFR4, TAMALIN, CDCA5, VGF, ASCL2, UBE2C, HOXC9, SCX, TGIF1, MNX1, SLCO3A1, HDAC11, OR2I1, SCARB1, RPS6KL1, KCNAB2, TEDC2, EPHB3, CLPB, MANEAL, MTSS1, DLL3, TMEM9, LRP5, KCNJ11, TMEM176A, RELL2, GDPD5, HEYL, KRTAP5-5, CCDC74A, DNAJC12, CST3, ADGRG5, APOA2, HEPACAM2, REG1B, GP1BB, ATP1A3, BCL3, PDRG1, INCENP, COL7A1, STAC3, VWA1, TROAP, HES4, P2RY6, TRPM2, TIMM50, POLD1, TMEM198, RHPN1, SSUH2, PCBP3, GUCA2A, ASGR1, MAPK8IP2, TSPAN18, CPSF1, HOXC6, LY6E, TPRA1, CEBPB, CA8, CDK5R2, DAGLA, SLC29A4, MAPK8IP1, KCNH6, PGA3, CPLX2, PARD6A, NUDT1, RIMBP2, FABP4, PARP10, REG3A, ZC3H3, FBXL6, AURKA, NAXE, PYCR3, DACT2, PRR7, TMEM61, MAD2L2, PRKDC, SMOC1, CCNE1, SHKBP1, C8orf82, RGS16, PTPRN2, C2CD4B, FOXP3, BHLHA15, KIF1A, GRAMD1A, CELF4, HEY1, POU2AF2, NXT1, GINS2, SULT2B1, SRCIN1, DPEP1, RND1, CCK, STARD10, NPM3, PPFIA3, EMC10, GDF15, PRC1, DPT, SEZ6L2, KMT5C, THEM6, VWA5B2, TPGS1, TXNL4A, DGCR6, NEURL1, HYI, RNF187, SYT7, PLPP2, SLC18A1, FOXA2, INSM1, CDKN2A, PAFAH1B3, RAB26, SP5, HGH1, ABCA7, PCSK1, IPO4, UBE2S, PPP1R35, SHMT2, ZNF428, SPON2, RECQL4, E2F1, LRRC24, CCDC86, NDUFAF8, APOC1, ANKRD13B, RPS19, MAP3K10, LIPF, SCRIB, CHI3L1, H1-10, TRAIP, SLC52A2, BBC3, SRM, NICOL1, MYO7A, RAD54L, TTYH3, MIER2, PRAC2, C1orf53, MMP1, SOX12, PKMYT1, LYPD8, PHLDA2, AQP3, FXYD2, H2AX, ARL6IP4, SALL4, C2CD4C, GGH, PLEKHG4, ZNF296, PFDN2, CYBRD1, GAD1, NT5DC2, SHB, NALF2, IL34, ARTN, TMEM176B, SOCS1, MTHFD1L, ADGRG1, HOXB2, CYC1, CDC25B, BEX1, KIFC2, SPINDOC, SEC11C, PAH, HOXB9, CLN6, POLR2I, PRAME, PGA4, MFAP2, SOX18, CPNE7, TIMM10, ADAMTS14, SNAP25, AGT, ABCG1, NPM2

Column: 41420_2022_1084_MOESM2_ESM.docx-0-Table_S1_Differentially_Expressed_Genes_in_GNEC_2
Caption: GNEC gene expression profile with the gene expression profile of nontumor specimens (Supplementary Table **1**)  Supplementary Tables
Genes (388): TEAD4, GINS2, SLC25A39, MIER2, TSNARE1, NPM3, SPINDOC, UHRF1, SDS, FOXO6, CLN6, FOXA2, GALNT18, FBXW9, ARTN, DACT2, BMF, ADAMTSL2, SPINK4, SALL4, F8A2, PCSK1N, PLEKHG4, C1orf53, RAB15, HOXC9, TIMM50, NAXE, SDK1, NPM2, SH3RF3, ANAPC5, KRTAP5-5, ASCL2, LIPE, NR0B2, FOXP3, GDF15, INAFM1, FXYD2, MAPK8IP1, ATP11A, BHLHA15, BEX2, PGA4, MYO7A, CPNE7, TTYH3, SYP, DGCR6, C2CD4C, ARID3A, RTKN, ZC3H3, SCAMP5, RECQL4, COX6A1, SULT2B1, DYRK2, CA8, SRRM3, APOA2, TMEM158, SEZ6L2, SMOC1, NPW, TPGS1, PPAN, RUNDC3A, P2RY6, GGH, LRMDA, VWA1, SLC39A3, BICDL1, NXT1, TPH1, TMEM198, MYL6B, IPO4, TRIB3, HDAC11, SAC3D1, HOXC10, FABP4, SHB, DBF4B, HES4, PLK3, PPFIA3, FBXL6, NCAPH, LIG1, SHC2, ASCL1, IER3, ADGRG1, CAMK2B, SLCO3A1, GAD1, CCK, PCSK1, PRKDC, UNC13A, PTPRN2, SCX, ZNHIT2, OGDHL, MYOC, SSUH2, CDK4, HGH1, TGIF1, KCNH2, OR51E1, TROAP, LYPD8, PDRG1, RPS19, ANKRD13B, DNAJC12, CPLX2, PLPP2, KIF18B, EPHB3, SPON2, HOXB9, POLR2I, FAM222A, RHPN1, GNAZ, TACC3, SIK1, REG1A, VTN, G6PC3, RNF187, ORAI1, CHGB, MAP3K10, CCDC74A, CDCA5, KLHL35, DAGLA, LRP5, SERPINA1, EMC10, NME1-NME2, SNAP25, UCP2, REG3A, HEY1, RELB, KCNH6, CEBPB, MFAP2, SLC29A4, REG1B, RIMBP2, CRIP1, KCNAB2, TIMM10, RELL2, AACS, INSM1, TPRA1, CMTM8, PARD6A, CRTC1, HEPACAM2, ASPSCR1, LIPF, KIF1A, POLD1, STX1A, UBE2S, SRM, PTTG1, PYCR3, TESC, CTU1, WDR62, SEC11C, C2CD4B, VWA5B2, DLL3, ZXDC, GUCA2A, THEM6, TNFRSF4, ZSWIM4, RFX6, SP5, ASPHD1, DTD1, SLC7A1, NBEAL2, CBX2, SOCS1, TNFRSF25, PRAC2, TIMELESS, HOXC6, IL34, MTSS1, E2F1, CDT1, BEX1, KIF2C, SCARB1, CACNA1D, CYC1, NT5DC2, ADGRG5, TTR, SRCIN1, LOC102724428, ETV4, MAD2L2, SLC1A5, FFAR2, RRBP1, PAQR4, PODXL2, NDUFAF8, CPLX1, PGA3, GNG4, AMACR, DLL4, TXNL4A, INCENP, ARL6IP4, NUDT1, MSI1, CTHRC1, CDKN2A, KCNK3, SHMT2, H1-10, TMEM61, STMN3, MAFG, TAMALIN, MAP4K2, TMEM9, ABCC8, MYBL2, SLC38A11, PAH, MAPK8IP2, ADAMTS14, RNASEH2A, STARD10, NICOL1, PAFAH1B3, TMEM151A, CHI3L1, PGA5, CELF4, C2CD4A, EID2, SMAD9, MRPS12, ATP1A3, SLC52A2, H2AX, HYI, NFASC, MMP11, FGFR4, RRP9, CHRNB2, TMEM176B, TMEM238, PIMREG, PGF, PARP10, MANEAL, SERPINE1, C2, PPP1R14C, COL22A1, CLDN3, PFDN2, SPR, TMEM145, CDK5R2, SERPINA10, CPT1C, PKMYT1, GDPD5, CCDC86, BTNL9, CDC20, DRAP1, ZNF296, ABCG1, GPAA1, EXOC3L1, ABCA7, AGT, TSPAN18, CEACAM19, SLC25A22, KMT5C, CDC25B, SYT7, MMP1, ULBP2, CST3, HEYL, TMEM74B, DPT, CLPB, CCNE1, AURKA, LRRC24, TRPM2, LAGE3, NALF2, PLEKHB1, MELTF, ASGR1, SOX18, DHX37, DUSP10, ZNF580, ZNF428, AP3B2, EMX1, SOX12, DGAT2, KCNJ11, RPS6KL1, PRC1, TRAIP, DHX34, UBE2C, PHLDA2, PPP1R35, CENPA, RPP25, RND1, DPEP1, TEDC2, HOXB2, MESP1, MNX1, NEURL1, TMEM63C, CADPS, CST1, PUF60, CYBRD1, APOC1, KIFC2, ATP6V0B, RAB26, RGS16, GP1BB, C8orf82, PRAME, PCBP3, PPP1R14B, TMEM176A, POU2AF2, SERPINF2, TONSL, TMEM160, STAC3, MCM2, MFSD12, WFDC2, ADRA2C, RINL, PGC, NUP210, AQP3, LY6E, VGF, RAD54L, GRAMD1A, PRR7, SLC18A1, HMBS, MTHFD1L, SHKBP1
